Paper: PMC8750561
Source: Rummagene, which extracts columns of genes from supplementary tables. Genes are given as human symbols even where the study used another organism, and not in the table's order.

Column: cells-11-00058.nxml--Gene
Caption: Assay mmu-miR-140 were synthesized by Life Technologies Europe. The primer sequences are listed in **Table 1**  Primer sequences used in qPCR reactionsGAPDHCyclophilinEEF2RPLP0TNF-αIL-6IL-10CXCL10MCP-1TLR4CD206Wdfy1
Genes (9): CCL2, CXCL10, EEF2, GAPDH, IL10, IL6, MRC1, RPLP0, TLR4
